Paper: PMC10980436
Gene lists read by software from the paper's tables and supplementary files (Rummagene). Names were converted to human gene symbols, whatever the organism studied; row order is not kept.

Column: medi-101-e30417.nxml-Table_3-Target
Genes (11): AKT1, STAT3, HSP90AA1, ESR1, TNF, PIK3CA, VEGFA, MAPK3, SRC, MAPK1, EGFR
